Paper: PMC7726570
Source: Rummagene, which extracts columns of genes from supplementary tables. Genes are given as human symbols even where the study used another organism, and not in the table's order.

Column: 41598_2020_78443_MOESM5_ESM.xlsx-Supplementary_Table_5-Unnamed_7
Caption: Supplementary Information 5
Genes (14): ATM, CAT, FBN2, GCA, GGCT, GGT1, GLYAT, ITGA2B, SFXN1, TAT, TBX1, TBXT, TGM2, TSHZ1
